Paper: PMC9528914
Source: Rummagene, which extracts columns of genes from supplementary tables. Genes are given as human symbols even where the study used another organism, and not in the table's order.

Column: hmer-14-135.nxml--Gene
Caption: Various genes are associated with the development of PLD (**Table 1**)  Main Genes Involved in PLD DevelopmentPKD1PKD2PKHD1DZIP1LPRKSCHSEC63SEC61BGANABALG8DNAJB11ALG9LRP5
Genes (11): ALG8, ALG9, DNAJB11, DZIP1L, GANAB, LRP5, PKD1, PKD2, PKHD1, SEC61B, SEC63
